Source: Rummagene, which extracts columns of genes from supplementary tables. Genes are given as human symbols even where the study used another organism, and not in the table's order.

Genes (5): JAG1, JAG2, NOTCH1, NOTCH3, NOTCH4
Column: 41398_2022_Article_1867.nxml--Gene
Caption: SZ and healthy subjects. We previously analyzed this dataset for a different scientific aim [**1**]  Microarray and quantitative real time-PCR results of the Notch–JAG pathway gene expression in human olfactory neural epithelium from healthy controls (HC) and chronic schizophrenia patients (SZ)β-actin normalizationMeanFoldJAG1JAG2NOTCH1NOTCH3NOTCH4

Paper: PMC8913639
